Paper: PMC9297619
Gene lists read by software from the paper's tables and supplementary files (Rummagene). Names were converted to human gene symbols, whatever the organism studied; row order is not kept.

Column: 12989_2022_Article_491.nxml--Gene
Caption: To quantify the expression of CLDN3, CLDN**5**  Sequences of qRT-PCR primersTJP1OCLNCLDN3CLDN5TNFIL6IL10IL22S14
Genes (8): CLDN3, CLDN5, IL10, IL22, IL6, OCLN, TJP1, TNF
